Paper: PMC7879451
Gene lists read by software from the paper's tables and supplementary files (Rummagene). Names were converted to human gene symbols, whatever the organism studied; row order is not kept.

Column: fmolb-07-600840.nxml--Protein_gene_symbol
Caption: identified in the MS dataset but found to be nearly significant in mRNA analysis (**Table 7**)  mRNA expression of related proteins in FXTASS100A13EFEMP1DEKSPARCFGF2TGFB1TNCVCANEPS15S100A16PLSCR4
Genes (28): CDH11, CDH8, SLC25A13, HRNR, TTYH1, SNCB, NID1, EPDR1, PLSCR4, EPS15, CDH20, S100A13, PLS3, DSG1, S100A16, EFEMP1, GSN, CDH2, CLEC3B, SPARCL1, C1R, LCP1, PCDHGC3, SNCA, VCAN, PLS1, PLCD1, EFHD2

Column: fmolb-07-600840.nxml--Gene_name
Caption: identified in the MS dataset but found to be nearly significant in mRNA analysis (**Table 7**)  mRNA expression of related proteins in FXTASS100A13EFEMP1DEKSPARCFGF2TGFB1TNCVCANEPS15S100A16PLSCR4
Genes (11): S100A13, PLSCR4, EPS15, FGF2, VCAN, DEK, TNC, S100A16, TGFB1, SPARC, EFEMP1
